Paper: PMC3123540
Gene lists read by software from the paper's tables and supplementary files (Rummagene). Names were converted to human gene symbols, whatever the organism studied; row order is not kept.

Column: 1759-8753-2-8.nxml--Gene_affected
Caption: been extensively implicated in engineering primate-specific traits (Table 3; Table 4; Table 5; Table **6**)  Specific Examples of transposable elements (TEs) implicated in primate-specific traits: metabolic and otherRNF19ABCL2L11BCL2L13SFTPBZNF177AMY1sBAATCETPFMO1APOC1KRT18PTHPRKACGNBR2LRRC37AARF2ELNASIP
Genes (16): ARF4, BAAT, APOC1, LRRC37A, KRT18, ASIP, SFTPB, ZNF177, PRKACG, ELN, BCL2L13, CETP, PTH, BCL2L11, RNF19A, FMO1
